Paper: PMC8423448
Source: Rummagene, which extracts columns of genes from supplementary tables. Genes are given as human symbols even where the study used another organism, and not in the table's order.

Column: elife-69142-supp2.xlsx-Sublibrary_sgRNAs-Gene
Caption: we performed the three sublibrary screens, we checked the results for VPS13D and TTC1 (**Supplementary file 2**)  Information about sgRNA libraries related to Figure 2—figure supplement 1 and to Figure 3.Sequencing and CasTLE analysis results from the whole-genome screen and sublibrary screens. Comparison of individual validation data to sublibrary screen data. WGS_sgRNAs: sgRNA sequences and target genes in the whole-genome screen. TA_WGS: CasTLE analysis of the whole-genome screen (TA screen HiLITR configuration). Sublibrary_sgRNAs: sgRNA sequences and target genes in the sublibrary screens. TA/SA/ER_Sublibrary: CasTLE analysis of the sublibrary screens (TA/SA/ER screen HiLITR configurations). Sublibrary_Comparison: comparison of combined-replicate CasTLE analysis across the TA/SA/ER sublibrary screens. Hits&Validation: sublibrary screen data for genes mentioned in main and supplementary figures, with independent validation data appended where applicable
Genes (576): AASDHPPT, ABCB7, ABCE1, ABHD17C, ABHD18, ACIN1, ACKR4, ADAM10, ADAMTS7, ADSL, ADSS2, AGPAT1, ALG3, ANAPC4, ANAPC5, ANKRD11, ANKRD13D, ANKRD66, ANKS4B, ANXA7, AP2A1, AP2M1, AP2S1, ARCN1, AREL1, ARHGEF40, ARMH4, ASCC2, ASCC3, ATF2, ATIC, ATP5F1B, ATP5F1D, ATP5ME, ATP6AP1, ATP6V0C, ATP6V1A, AURKA, AVPR1A, BACC1, BAG6, BAIAP2, BCL2L10, BIRC6, BOP1, BORA, BTAF1, BYSL, C10orf62, C12orf56, C16orf82, C1orf210, C1orf87, C4BPB, C4orf36, C6orf132, C8orf33, CABP2, CAD, CALY, CASD1, CASP8AP2, CATSPERE, CAVIN2, CBFA2T3, CCDC157, CCDC25, CCDC28B, CCDC66, CCDC71L, CCDC83, CCDC86, CCER1, CCNC, CCND3, CCNK, CCT2, CCT4, CCZ1, CD99, CD99L2, CDC16, CDC27, CEACAM16, CEACAM4, CES4A, CFAP61, CHAF1A, CHAF1B, CHERP, CHST10, CHST11, CLSPN, CLTC, CMTM3, CNOT1, CNOT3, CNR1, COIL, COLEC12, COPA, COPB1, COPB2, COPE, COPG1, COPG2, COPS6, COPZ1, COPZ2, CPNE1, CPSF1, CREB3L3, CRYGN, CSE1L, CTHRC1, CTPS1, CUL5, CUL7, CXXC1, CYB5B, CYBC1, DAPL1, DBR1, DCTN2, DCTN3, DDX18, DDX21, DDX24, DDX27, DDX52, DDX54, DDX56, DENND4B, DHODH, DHRS7B, DHX30, DHX37, DLD, DLST, DNAJC17, DNAJC19, DNTTIP2, DORIP1, DPY30, DTL, DTWD1, DTYMK, DYNLT2B, EAPP, EIF2S1, ELMO2, EMC1, EMC10, EMC2, EMC3, EMC4, EMC6, EMC7, EMC8, EMC9, ENO1, EOLA2, ERICH2, ESYT2, ETV3, EXOC3L4, EXOC8, EXOSC1, EXOSC10, EXOSC2, EXOSC3, EXOSC4, EXOSC5, EXOSC6, EXOSC7, EXOSC8, EXOSC9, EXPH5, FAF2, FASTKD4, FAU, FBL, FBXL22, FBXO48, FCRLA, FH, FHIT, FOXK1, FSAF1, FTSJ3, FXN, FZR1, GALNT12, GANAB, GART, GATA1, GBF1, GDAP1L1, GET3, GET4, GINS1, GLB1, GNL3, GOLGA8A, GPN3, GPRIN2, GRIA2, GRN, GRSF1, GTPBP4, GXYLT1, HAUS4, HEMK2, HID1, HK3, HRK, HSD17B12, HSD17B4, HSP90AB1, HSPA9, HSPH1, HUWE1, ICE2, ILF2, ILF3, IMPA2, IMPDH2, INTS14, ISCU, ITIH1, IZUMO4, JPH4, KANSL2, KICS2, KIF5C, KMT2E, KPNA2, KPNB1, KRR1, KRTAP2-4, KYNU, LAMTOR4, LDHB, LEF1, LEO1, LMBR1L, LNX2, LONP1, LPA, LRRC14B, LRRC18, LRRC4, LSG1, LSM2, LSM6, LTBP4, LTV1, MAK16, MAP2K3, MARCHF3, MAT2A, MBOAT4, MCM2, MCU, MEMO1, METTL17, METTL18, MMD, MOSMO, MPHOSPH10, MS4A2, MTBP, MTHFD1, MTHFD2, MTOR, MTPAP, MTX1, MTX2, MTX3, MUSK, MYBBP1A, NAA25, NAT10, NDUFA8, NDUFAB1, NDUFS5, NECAB2, NEDD1, NEDD8, NEMP2, NFS1, NICOL1, NIFK, NLE1, NOL10, NOP14, NOP16, NOP53, NOPCHAP1, NPAT, NSFL1C, NUFIP1, NVL, NXPH1, NXT1, ODAD1, OGDH, OGN, OPN4, OXA1L, PAK1IP1, PAM16, PCIF1, PCNX3, PDCD11, PELP1, PET117, PFAS, PFDN2, PGD, PGK1, PHB1, PHB2, PHF6, PHTF2, PIP4K2C, PLPP4, PNPLA2, PNPT1, POLR1F, POLR1G, POLR2H, POM121C, POMP, POP1, PPAN-P2RY11, PPIE, PPP1R13L, PRIM1, PRIM2, PRNP, PRRG3, PSMA1, PSMA2, PSMA3, PSMA4, PSMA5, PSMA6, PSMA7, PSMB1, PSMB2, PSMB3, PSMB5, PSMB6, PSMB7, PSMC1, PSMC4, PSMC6, PSMD11, PSMD12, PSMD13, PSMD2, PSMD4, PSMD7, PSORS1C2, PTCHD3, PTER, PTHLH, PTPN1, PWP2, PYURF, RACK1, RAN, RBM12, RBM19, RBM28, RBM39, RBM42, RBX1, REEP3, REEP4, RETREG1, RFC1, RFC3, RFC4, RFC5, RGS11, RHOBTB2, RIMOC1, RIOK1, RIOK2, RMDN3, RMP64, RNF144A, RNF20, RNF4, RPL11, RPL14, RPL15, RPL17, RPL7A, RPL7L1, RPS13, RPS14, RPS17, RSL1D1, RYR3, S100A16, SAE1, SAMM50, SBK2, SCFD2, SDAD1, SDHC, SEC13, SEC61A1, SELENOS, SESTD1, SEZ6L2, SGMS2, SGTA, SH3GLB2, SHMT2, SKA1, SKIC2, SLC18A3, SLC29A4, SLC2A11, SLC2A8, SLC30A7, SLC35A4, SLC35D3, SLC35E2B, SLC35G4, SLC41A3, SLC47A2, SLC49A3, SLC67A1, SLCO4C1, SNORC, SNX19, SNX22, SNX6, SPAG11B, SPANXN4, SPATA31H1, SPC25, SPMIP2, SPMIP7, SPOUT1, SPTY2D1, SRFBP1, SRP68, SRSF1, SSRP1, SSX2IP, STIP1, STK24, STX17, STXBP6, SUCLA2, SUCLG1, SUPT5H, SUPT6H, SURF6, SYMPK, TANGO6, TAS2R5, TCAIM, TCP1, TENM2, TEX10, TICRR, TIMM10, TIMM10B, TIMM13, TIMM17A, TIMM17B, TIMM21, TIMM22, TIMM23, TIMM23B, TIMM44, TIMM50, TIMM8A, TIMM8B, TIMM9, TIMMDC1, TLR5, TLR8, TM2D1, TMCC3, TMEM200A, TMEM215, TMEM217, TMEM59, TMEM72, TMEM82, TMEM86A, TMOD1, TMPRSS4, TNPO3, TOM1L1, TOMM20, TOMM20L, TOMM22, TOMM34, TOMM40, TOMM40L, TOMM5, TOMM6, TOMM7, TOMM70, TONSL, TOX4, TRARG1, TRIM3, TRMT10C, TSPAN12, TSPAN19, TSPYL1, TSR2, TTC1, TTC23, TTC27, TUBB, TUT4, UBA52, UBA6, UBE2E1, UBE2V1, UBL4A, UBL4B, UBL5, UBL7, UBQLN1, UBQLN2, UBQLN3, UBQLN4, UBQLNL, UMPS, UPF2, USP37, UTP4, UTP6, VAT1L, VCP, VPS13A, VPS13B, VPS13C, VPS13D, VPS35, VPS72, WDHD1, WDR12, WDR3, WDR33, WDR36, WDR43, WDR46, WDR5, WDR74, WDR75, WDR82, WHR1, XRCC5, YJU2, YJU2B, YPEL2, ZBTB7A, ZBTB7B, ZCCHC9, ZNF143, ZNF219, ZNF384, ZNF507

Column: elife-69142-supp2.xlsx-TA_Sublibrary-Symbol; elife-69142-supp2.xlsx-SA_Sublibrary-Symbol; elife-69142-supp2.xlsx-ER_Sublibrary-Symbol; elife-69142-supp2.xlsx-Sublibrary_comparison-Symbol
Genes (548): AASDHPPT, ABCB7, ABCE1, ABHD17C, ACIN1, ACKR4, ADAM10, ADAMTS7, ADSL, ADSS2, AGPAT1, ALG3, ANAPC4, ANAPC5, ANKRD11, ANKRD13D, ANKRD66, ANKS4B, ANXA7, AP2A1, AP2M1, AP2S1, ARCN1, AREL1, ARHGEF40, ASCC2, ASCC3, ATF2, ATIC, ATP5F1B, ATP5F1D, ATP5ME, ATP6AP1, ATP6V0C, ATP6V1A, AURKA, AVPR1A, BAG6, BAIAP2, BCL2L10, BIRC6, BOP1, BORA, BTAF1, BYSL, C4BPB, CABP2, CAD, CALY, CASD1, CASP8AP2, CAVIN2, CBFA2T3, CCDC157, CCDC25, CCDC28B, CCDC66, CCDC71L, CCDC83, CCDC86, CCER1, CCNC, CCND3, CCNK, CCT2, CCT4, CCZ1, CD99, CD99L2, CDC16, CDC27, CEACAM16, CEACAM4, CES4A, CHAF1A, CHAF1B, CHERP, CHST10, CHST11, CLSPN, CLTC, CMTM3, CNOT1, CNOT3, CNR1, COIL, COLEC12, COPA, COPB1, COPB2, COPE, COPG1, COPG2, COPS6, COPZ1, COPZ2, CPNE1, CPSF1, CREB3L3, CRYGN, CSE1L, CTHRC1, CTPS1, CUL5, CUL7, CXXC1, CYB5B, DAPL1, DBR1, DCTN2, DCTN3, DDX18, DDX21, DDX24, DDX27, DDX52, DDX54, DDX56, DENND4B, DHODH, DHRS7B, DHX30, DHX37, DLD, DLST, DNAJC17, DNAJC19, DNTTIP2, DPY30, DTL, DTWD1, DTYMK, DYNLT2B, EAPP, EIF2S1, ELMO2, EMC1, EMC10, EMC2, EMC3, EMC4, EMC6, EMC7, EMC8, EMC9, ENO1, ERICH2, ESYT2, ETV3, EXOC3L4, EXOC8, EXOSC1, EXOSC10, EXOSC2, EXOSC3, EXOSC4, EXOSC5, EXOSC6, EXOSC7, EXOSC8, EXOSC9, EXPH5, FAF2, FASTKD4, FAU, FBL, FBXL22, FBXO48, FCRLA, FH, FHIT, FOXK1, FTSJ3, FXN, FZR1, GALNT12, GANAB, GART, GATA1, GBF1, GDAP1L1, GET3, GET4, GINS1, GLB1, GNL3, GOLGA8A, GPN3, GPRIN2, GRIA2, GRN, GRSF1, GTPBP4, GXYLT1, HAUS4, HEMK2, HID1, HK3, HRK, HSD17B12, HSD17B4, HSP90AB1, HSPA9, HSPH1, HUWE1, ICE2, ILF2, ILF3, IMPA2, IMPDH2, INTS14, ISCU, ITIH1, IZUMO4, JPH4, KANSL2, KIF5C, KMT2E, KPNA2, KPNB1, KRR1, KRTAP2-4, KYNU, LAMTOR4, LDHB, LEF1, LEO1, LMBR1L, LNX2, LONP1, LPA, LRRC14B, LRRC18, LRRC4, LSG1, LSM2, LSM6, LTBP4, LTV1, MAK16, MAP2K3, MARCHF3, MAT2A, MBOAT4, MCM2, MCU, MEMO1, METTL17, METTL18, MMD, MPHOSPH10, MS4A2, MTBP, MTHFD1, MTHFD2, MTOR, MTPAP, MTX1, MTX2, MTX3, MUSK, MYBBP1A, NAA25, NAT10, NDUFA8, NDUFAB1, NDUFS5, NECAB2, NEDD1, NEDD8, NEMP2, NFS1, NIFK, NLE1, NOL10, NOP14, NOP16, NOP53, NPAT, NSFL1C, NUFIP1, NVL, NXPH1, NXT1, ODAD1, OGDH, OGN, OPN4, OXA1L, PAK1IP1, PAM16, PCIF1, PCNX3, PDCD11, PELP1, PET117, PFAS, PFDN2, PGD, PGK1, PHB1, PHB2, PHF6, PHTF2, PIP4K2C, PLPP4, PNPLA2, PNPT1, POLR1F, POLR1G, POLR2H, POM121C, POMP, POP1, PPAN-P2RY11, PPIE, PPP1R13L, PRIM1, PRIM2, PRNP, PRRG3, PSMA1, PSMA2, PSMA3, PSMA4, PSMA5, PSMA6, PSMA7, PSMB1, PSMB2, PSMB3, PSMB5, PSMB6, PSMB7, PSMC1, PSMC4, PSMC6, PSMD11, PSMD12, PSMD13, PSMD2, PSMD4, PSMD7, PSORS1C2, PTCHD3, PTER, PTHLH, PTPN1, PWP2, PYURF, RACK1, RAN, RBM12, RBM19, RBM28, RBM39, RBM42, RBX1, REEP3, REEP4, RETREG1, RFC1, RFC3, RFC4, RFC5, RGS11, RHOBTB2, RIOK1, RIOK2, RMDN3, RNF144A, RNF20, RNF4, RPL11, RPL14, RPL15, RPL17, RPL7A, RPL7L1, RPS13, RPS14, RPS17, RSL1D1, RYR3, S100A16, SAE1, SAMM50, SBK2, SCFD2, SDAD1, SDHC, SEC13, SEC61A1, SELENOS, SESTD1, SEZ6L2, SGMS2, SGTA, SH3GLB2, SHMT2, SKA1, SKIC2, SLC18A3, SLC29A4, SLC2A11, SLC2A8, SLC30A7, SLC35A4, SLC35D3, SLC35E2B, SLC35G4, SLC41A3, SLC47A2, SLC49A3, SLC67A1, SLCO4C1, SNX19, SNX22, SNX6, SPAG11B, SPANXN4, SPC25, SPTY2D1, SRFBP1, SRP68, SRSF1, SSRP1, SSX2IP, STIP1, STK24, STX17, STXBP6, SUCLA2, SUCLG1, SUPT5H, SUPT6H, SURF6, SYMPK, TANGO6, TAS2R5, TCAIM, TCP1, TENM2, TEX10, TICRR, TIMM10, TIMM10B, TIMM13, TIMM17A, TIMM17B, TIMM21, TIMM22, TIMM23, TIMM23B, TIMM44, TIMM50, TIMM8A, TIMM8B, TIMM9, TIMMDC1, TLR5, TLR8, TM2D1, TMCC3, TMEM200A, TMEM215, TMEM217, TMEM59, TMEM72, TMEM82, TMEM86A, TMOD1, TMPRSS4, TNPO3, TOM1L1, TOMM20, TOMM20L, TOMM22, TOMM34, TOMM40, TOMM40L, TOMM5, TOMM6, TOMM7, TOMM70, TONSL, TOX4, TRARG1, TRIM3, TRMT10C, TSPAN12, TSPAN19, TSPYL1, TSR2, TTC1, TTC23, TTC27, TUBB, TUT4, UBA52, UBA6, UBE2E1, UBE2V1, UBL4A, UBL4B, UBL5, UBL7, UBQLN1, UBQLN2, UBQLN3, UBQLN4, UBQLNL, UMPS, UPF2, USP37, UTP4, UTP6, VAT1L, VCP, VPS13A, VPS13B, VPS13C, VPS13D, VPS35, VPS72, WDHD1, WDR12, WDR3, WDR33, WDR36, WDR43, WDR46, WDR5, WDR74, WDR75, WDR82, WHR1, XRCC5, YJU2, YJU2B, YPEL2, ZBTB7A, ZBTB7B, ZCCHC9, ZNF143, ZNF219, ZNF384, ZNF507

Column: elife-69142-supp2.xlsx-Hits_Validation-Symbol
Genes (59): ARCN1, ATP6V1A, BAG6, CCNK, COPA, COPB1, COPB2, COPE, COPG1, COPG2, COPS6, COPZ1, COPZ2, CYB5B, EMC1, EMC10, EMC2, EMC3, EMC4, EMC6, EMC7, EMC8, EMC9, PTPN1, REEP4, SAE1, SAMM50, SEC13, SEC61A1, SGTA, SKA1, TIMM10, TIMM10B, TIMM13, TIMM17A, TIMM17B, TIMM21, TIMM22, TIMM23, TIMM23B, TIMM44, TIMM50, TIMM8A, TIMM8B, TIMM9, TIMMDC1, TOMM20, TOMM20L, TOMM22, TOMM34, TOMM40, TOMM40L, TOMM5, TOMM6, TOMM7, TOMM70, TTC1, UBL4A, VPS13D

Column: elife-69142-fig5-data1.xlsx-Fig_5B-Protein
Caption: replicates per condition. Error bars = SEM. *p<0.05, **p<0.01, Student’s t-test. Full data in **Figure 5—source data 1**  Source data for Figure 5B
Genes (7): AKAP1, FIS1, GAPDH, MAVS, SAE1, SYNJ2BP, VDAC1
